Paper: PMC4122099
Source: Rummagene, which extracts columns of genes from supplementary tables. Genes are given as human symbols even where the study used another organism, and not in the table's order.

Column: 651954.f1.pdf-0-A2M
Caption: Supplementary Material 1: This is an R script for shortest path analysis using the igraph package.Supplementary Material 2: Differentially expressed genes generated from the mRNA profile following Ezrin knockdown in esophageal squamous cell carcinoma using a 2-fold change threshold.Supplementary Material 3: The detail protein-protein interaction pairs of the total differentially expressed gene PPI network.Supplementary Material 4: A new DEG PPI network derived from STRING dataset, which contain 8362 nodes (179 DEGs) and 23117 edges. The black nodes present the DEGs, the white small nodes present their interacting proteins.Supplementary Material 5: The distributions of node degree of new DEG network derived from STRING dataset.Supplementary Material 6: Network topological parameters of the total DEG PPI sub-network derived from STRING
Genes (5): ABL1, ACE, ACTA1, ACSL3, A2M

Column: 651954.f1.pdf-1-ACTG1
Genes (10): ADRA1B, ACVR2B, GRK3, ACVR1, ADAM19, GRK2, ACTG1, ADAM10, ADAM2, ADRB2

Column: 651954.f1.pdf-2-AGTR1
Genes (13): AP3D1, AKAP5, AKT1, AKAP9, AIFM1, ALDOC, AP2M1, AP1G1, ANXA1, ANGPT1, AP1M2, ANK3, ALDOA

Column: 651954.f1.pdf-3-AR
Genes (8): ARHGDIB, ARHGAP5, ARRB2, ARHGEF10L, ARL4D, ARAF, ARF6, AR

Column: 651954.f1.pdf-4-ATF2
Genes (6): ATP2B4, ATP1A1, ATF7IP, ATXN1, ATF7, ATF3

Column: 651954.f1.pdf-7-BIRC3
Genes (7): BMPR2, BNIP3L, BMPR1A, BMPR1B, BIRC5, BMP2, BNIP3

Column: 651954.f1.pdf-14-CCND1
Genes (6): CCND1, CCND2, CCNE1, CCND3, CD44, CCNE2

Column: 651954.f1.pdf-16-CDC42
Genes (6): CDC7, CDC45, CDC5L, CDC42, CDH1, CDC6

Column: 651954.f1.pdf-17-CDK1
Genes (5): CDK14, CDK3, CDK1, CDK4, CDK2

Column: 651954.f1.pdf-19-CEBPA
Genes (5): CHUK, CEBPA, CFTR, CEBPG, CHRD

Column: 651954.f1.pdf-20-CNOT2
Genes (8): COL13A1, CNTN1, CNOT8, COL18A1, COIL, COL14A1, COL1A1, CNOT3

Column: 651954.f1.pdf-22-CREBBP
Genes (6): CSF2, CREBBP, CSNK2A2, CSNK2A1, CRTC2, CSNK1D

Column: 651954.f1.pdf-25-DCC
Genes (7): DCTN1, DDX24, DDX1, DDX5, DCN, DCC, DDIT3

Column: 651954.f1.pdf-29-EGFR
Genes (8): EIF2S3, EGFR, ENG, ELK1, ELN, EIF2B3, EIF3E, EGLN3

Column: 651954.f1.pdf-30-EPHA4
Genes (6): EPHA8, EPHA7, EFNA3, EPHB1, EFNA1, EPHB2

Column: 651954.f1.pdf-30-EPHA4_1
Genes (5): EPHA7, EPHA8, EPHA5, EPHB1, EPHB2

Column: 651954.f1.pdf-34-ESRRA
Genes (6): ESRRG, EWSR1, ESRRA, ETS2, ETS1, EZR

Column: 651954.f1.pdf-38-FLNA
Genes (6): FNBP1, FN1, FLT4, FLNA, FLT3LG, FOS

Column: 651954.f1.pdf-43-HSPG2
Genes (10): IFIT3, IER3, HTT, HSPG2, ICAM2, ICAM1, ID3, ICAM4, ICAM3, IFIT1

Column: 651954.f1.pdf-45-IGFBP5
Genes (5): IGFBP5, IKZF4, IKBKB, IGSF21, IKBKG

Column: 651954.f1.pdf-50-LYN
Genes (13): MAD2L1, MAP2K5, MAP2K4, MAP2K1, MAP2K6, MAML1, LYN, MAML3, MAOA, MAFF, MAP2K2, MAML2, MAF

Column: 651954.f1.pdf-51-MAPK1
Genes (5): MAPK12, MAPK1, MAPK13, MAPK3, MAPK14

Column: 651954.f1.pdf-52-MAPK3
Genes (7): MCM2, MAVS, MAPK8, MAX, MBD1, MCL1, MCM10

Column: 651954.f1.pdf-54-MYC
Genes (7): NAIP, MYOZ2, NAT9, NUCLEOLIN, NCOA1, MYC, NCBP1

Column: 651954.f1.pdf-55-NCOR2
Genes (9): NCOR2, NDRG1, NFE2L1, NFKB1, NF2, COXFA4, NFIL3, NDUFS7, NFE2L2

Column: 651954.f1.pdf-57-NOS1
Genes (6): NR1I2, NR3C1, NR0B1, NR1H4, NOS3, NOTCH3

Column: 651954.f1.pdf-58-NR3C1
Genes (15): OPTN, NRCAM, P4HB, NUF2, NUMA1, NR4A2, NR3C1, NT5C2, OASL, P2RY2, NRF1, NUB1, ODF1, NRG1, NRP1

Column: 651954.f1.pdf-60-PARP1
Genes (7): PCBP2, PCCA, PCBP4, PCCB, PCNA, PCBP1, PARP1

Column: 651954.f1.pdf-61-PDGFRA
Genes (9): PEBP1, PDHA1, PDK4, PDK2, PDLIM1, PECAM1, PDK1, PDIA3, PDGFRA

Column: 651954.f1.pdf-63-PPARA
Genes (8): PPFIA4, PPHLN1, PPARA, PPARG, PPP1CA, PPP1R14A, PPBP, PPARGC1A

Column: 651954.f1.pdf-68-PRKCB
Genes (5): PRKCE, PRKCG, PRKCD, PRKCB, PRKCZ

Column: 651954.f1.pdf-70-PSEN1
Genes (9): PSMC5, PSMD2, PSMC2, PSMC3, PTBP2, PSEN1, PSMF1, PSEN2, PTBP1

Column: 651954.f1.pdf-72-PTGS2
Genes (6): PTPRC, PTK2, PTGS2, PTPN11, PTPRB, PTN

Column: 651954.f1.pdf-79-THRA
Genes (31): PRKCB, NDRG1, REG3A, NR1I2, CASK, THRA, SPARC, CNTN1, S100P, PRKCG, TNIP1, TGM2, EGFR, SCAP, ANOS1, PRKCA, RXRB, FGF2, NCOA1, LAMA3, ANK3, SDCBP, NR4A2, S100A7, INSIG2, COPS5, S100B, THRB, SCHIP1, TP53, EPHB2

Column: 651954.f1.pdf-83-MAPK1
Genes (5): MAPK3, MAPK8, SMAD3, PIAS4, SMAD2

Column: 651954.f1.pdf-85-SNW1
Genes (5): SP1, SPARC, SPAG4, SOX10, SOD1

Column: 651954.f1.pdf-87-STAT4
Genes (6): SUMO3, SUMO1, STAT4, SUMO2, STK35, STC2

Column: 651954.f1.pdf-89-TERF1
Genes (6): TGFB1, TERF1, TGFB2, TGFB3, TFAP2B, TGFBR1

Column: 651954.f1.pdf-92-TP53
Genes (5): TP73, TRAF3, TP53, TRAF1, TRAF2

Column: 651954.f1.pdf-94-UBC
Genes (7): UBE2I, UBE2C, UBE2V1, UBC, UBD, UBQLN4, UBQLN1

Column: 651954.f1.pdf-95-VEGFA
Genes (10): WDR83, XBP1, CFAP57, XRCC5, VHL, VEGFA, XRCC6, VIM, WNK1, XIAP
